Paper: PMC6899279
Gene lists read by software from the paper's tables and supplementary files (Rummagene). Names were converted to human gene symbols, whatever the organism studied; row order is not kept.

Column: 3829342.f4.xls-LGE_vs_CON-Unnamed_1
Caption: Table S4: PI scores enriched by DEGs between HGE and CON groups  Click here for additional data file
Genes (88): ABCG8, ACP3, ALDH18A1, ALDH1A3, APAF1, AQP3, ATAD2, BAMBI, BBS7, BMP6, CAPSL, CASP7, CAV1, CCNT2, CENPC, CHADL, CHKA, CTNNB1, D2HGDH, DACH2, DDO, DDX3X, DDX60, DHX58, DNAJB9, DOK5, DRD1, DTX3L, ECM2, ENPEP, EPHA1, EPHB2, ESR2, FBH1, G6PC2, GATA4, HELLS, HIP1R, HIVEP2, HNRNPA0, HORMAD1, HSD3B2, HTR1D, IFIT5, IGSF10, JUN, KCNB2, KCNQ1, KDR, KLB, LRRC3B, MDM4, MMP17, MPHOSPH10, MPP2, MYO7B, NEU2, OASL, ODC1, PAK3, PARP12, PARP9, PCSK6, PIK3CB, POSTN, PPM1D, PPM1F, PTPN2, RAB10, RASL11A, RCL1, RMDN2, RPS6KA6, RSAD2, SBNO2, SLC19A1, SLC25A30, SLC25A38, SLC37A2, SPTBN5, TBX19, TIE1, TRAF2, TXK, UBASH3A, USP18, ZNF830, ZYX

Column: 3829342.f4.xls-LGE_vs_CON-Unnamed_4
Caption: Table S4: PI scores enriched by DEGs between HGE and CON groups  Click here for additional data file
Genes (133): AARS1, ABCG8, ACSM3, ADA, ADH6, AEN, AGPAT2, ALAD, ALDH18A1, ANG, ANXA1, APAF1, ARL15, ARL5B, ATP10A, ATP6V1C2, B2M, BACE1, BIRC5, BMP6, CAPSL, CASP7, CAV1, CBY1, CCNB2, CCNT2, CREM, CTNNB1, CYFIP2, CYP17A1, D2HGDH, DDC, DDO, DDX3X, DDX60, DHX58, DLEC1, DNAJA4, DTX3L, EHD3, EPHA1, EPHB2, EPSTI1, ERC1, ETV5, FAT4, FBH1, FHL5, FREM2, FZD1, GAK, GATA4, HAO2, HELLS, HIP1R, HPCAL1, HSD3B2, IFIH1, IFIT5, IFT57, JUN, KCNJ4, KCNQ1, KDR, L2HGDH, LEKR1, LGR4, LRRK2, LTBP2, MMP2, MPP2, MPPE1, MYH15, MYO7B, NEK9, NEU2, NEURL1, NFATC3, NFKB2, NIM1K, NMI, OASL, ODC1, PAK3, PARP12, PARP9, PCSK6, PDGFRA, PDGFRL, PDLIM5, PIK3CB, PLCB1, PLRG1, PPM1D, PPM1F, PTK2B, PTPN2, RAB10, RASL11A, RB1, RCL1, RGMB, RIPK2, RPS6KA6, RSAD2, SAMD9L, SAMHD1, SASS6, SFT2D1, SLC17A5, SLC2A2, SLC3A1, SLC43A3, SLC47A1, SMOX, SULF1, TBX19, TEK, TIE1, TK1, TXK, TXN2, TXNL4A, UGT1A1, USP18, VPS45, VWF, WDR86, WEE1, ZBTB21, ZNF830, ZNFX1, ZYX

Column: 3829342.f4.xls-HGE_vs_CON-Unnamed_1
Caption: Table S4: PI scores enriched by DEGs between HGE and CON groups  Click here for additional data file
Genes (22): ABCA4, CHRNB3, CMAS, EPHA1, EXOC4, GALE, HNF1A, HSPB3, IL4I1, ITGA11, KPNA3, MYH7B, PCGF3, PDP1, PKNOX2, PRICKLE2, SEMA6B, SMAD2, VRK2, WNT4, WWC2, ZYX

Column: 3829342.f4.xls-HGE_vs_CON-Unnamed_4
Caption: Table S4: PI scores enriched by DEGs between HGE and CON groups  Click here for additional data file
Genes (20): CMAS, DNAJC6, EGFLAM, HBB, HK2, HNF1A, ITGA11, LAMA1, LTK, MYH7B, PDP1, PKP4, PPM1E, SDR42E2, SH3GLB2, SLC37A2, SMAD2, TEAD1, TSHZ2, WNT4
